Paper: PMC10641568
Source: Rummagene, which extracts columns of genes from supplementary tables. Genes are given as human symbols even where the study used another organism, and not in the table's order.

Column: JCB_202203005_SourceDataF3.pdf-0-USP31
Genes (8): UCHL5 USPL1 USP25 USP53 USP49 USP14 USP30 USP45

Column: JCB_202203005_SourceDataF3.pdf-1-Unnamed_1
Genes (6): USP8 USP26 OTUD4 USP22 USP25 USP28
